Paper: PMC6540418
Gene lists read by software from the paper's tables and supplementary files (Rummagene). Names were converted to human gene symbols, whatever the organism studied; row order is not kept.

Column: 12859_2019_Article_2841.nxml--HHMG_network_9
Caption: network, Human-HIV1 Multiplex Gpi (HHMG) network and Cancer–Immune Cell–Cell (CICC) interaction network (Figs. 1, **2**)  Identified driver nodes for three multilayer networks: CACC, HHMG and CICC networksRAFSMADP53IAPCASP9IL4SPHK1TREG
Genes (5): TP53 IL4 SPHK1 CASP9 ZHX2
